Paper: PMC12396437 (part 1 of 2)
Source: Rummagene, which extracts columns of genes from supplementary tables. Genes are given as human symbols even where the study used another organism, and not in the table's order.

Column: mmc3.xlsx-S2-DNA_Repair; mmc3.xlsx-S14-996_DAPGs_and_DNA_repair_correlation; mmc3.xlsx-S14-p_value_1
Genes (133): APEX1, APEX2, ATM, ATR, BRCA1, BRCA2, BRIP1, CCNH, CDK7, CENPS, CENPX, CETN2, CHD1L, CHEK1, CUL4A, CUL4B, DCLRE1C, DDB1, DDB2, ERCC1, ERCC2, ERCC3, ERCC4, ERCC5, ERCC6, ERCC8, EXO1, FAAP100, FAAP24, FAN1, FANCA, FANCB, FANCD2, FANCE, FANCF, FANCG, FANCI, FANCL, FANCM, FEN1, GTF2H1, GTF2H2, GTF2H3, GTF2H4, GTF2H5, H2AX, HMGB1, HMGN1, LIG1, LIG3, LIG4, MBD4, MGMT, MLH1, MNAT1, MPG, MRE11, MSH2, MSH3, MSH6, MUTYH, NBN, NEIL2, NEIL3, NHEJ1, NTHL1, OGG1, PALB2, PARP1, PARP2, PCNA, PMS2, PNKP, POLB, POLD1, POLD2, POLD3, POLD4, POLE, POLE2, POLE3, POLE4, POLH, POLI, POLK, POLL, POLM, POLR1A, POLR2A, POLR2B, POLR2C, PRKDC, RAD23A, RAD23B, RAD50, RAD51, RAD51C, RAD52, RAD54B, RAP1A, RBX1, REV1, REV3L, RFC1, RFC2, RFC3, RFC4, RFC5, RPA1, RPA2, RPA3, RPS27A, SLX4, SLX4IP, SMUG1, TDG, TERF2, UBA52, UBB, UBC, UNG, USP1, USP7, UVSSA, WDR48, WRN, XAB2, XPA, XPC, XRCC1, XRCC4, XRCC5, XRCC6

Column: mmc3.xlsx-S2-DNA_Damage
Genes (296): ACD, ADD1, ALKBH7, ANAPC1, ANAPC10, ANAPC11, ANAPC2, ANP32A, APEX1, APTX, ARPP19, ATM, ATR, ATRAID, ATRIP, AURKA, AURKB, AURKC, BABAM1, BABAM2, BLM, BORA, BRCA1, BRCA2, BRCC3, BRD2, BRIP1, BRSK1, BRSK2, BUB1B, BUB3, CABIN1, CAD, CCAR2, CCNA2, CCNB1, CCND1, CCND2, CCND3, CCNE1, CCNE2, CCNF, CCNH, CCP110, CDC16, CDC20, CDC23, CDC25A, CDC25B, CDC25C, CDC27, CDC37, CDC45, CDC6, CDC7, CDC73, CDCA2, CDIP1, CDK1, CDK10, CDK11B, CDK12, CDK16, CDK2, CDK4, CDK5, CDK6, CDK7, CDK8, CDK9, CDKN1A, CDKN1B, CDKN1C, CDKN2A, CDKN2C, CDT1, CEND1, CENPA, CENPE, CENPF, CENPI, CENPT, CEP55, CHEK1, CHEK2, CHFR, CIP2A, CIRBP, CKAP5, CLASP2, CLSPN, COPS5, CSNK1A1, CSNK2A1, CUEDC2, DCLRE1C, DCTN1, DDB1, DDB2, DDIT4, DDX3X, DMAP1, DPYD, DTX3L, DYRK2, E2F1, EAPP, ENSA, ERCC1, ERCC2, ERCC3, ERCC4, ERCC6L, FANCA, FANCB, FANCD2, FEN1, FOS, FOSB, FOXK2, FOXM1, GADD45A, GMNN, GSTP1, H2AX, H3C1, HCFC1, HELQ, HIPK2, HJURP, HUS1, INCENP, JUNB, KAT5, KIF11, LATS1, LATS2, LIG4, LMNA, MAD2L1, MAPRE1, MASTL, MCM2, MCM3, MCM4, MCM7, MCPH1, MDM2, MEX3C, MGMT, MIS18A, MKI67, MLH1, MRE11, MSH2, MSH6, MUTYH, NAA10, NBN, NCAPD3, NEK7, NHEJ1, NPM1, NTMT1, NUDT1, NUMA1, ORC1, ORC2, ORC6, OTUB1, PARG, PAXX, PBK, PCM1, PCNA, PHB1, PHLDA3, PIN1, PKMYT1, PLK1, PLK2, PLK3, PNKP, POLG, POLH, POLR2A, PPM1D, PPP1CA, PPP2CA, PPP2R1A, PPP2R2A, PPP5C, PRIM1, PRIM2, PRKDC, PTPA, PTPN12, PTPRA, PTTG1, PWWP3A, RAD17, RAD18, RAD21, RAD23A, RAD23B, RAD50, RAD51, RAD54L, RAD9A, RB1, RBBP8, RBL2, RBMX, RCC1, RCC2, RCHY1, RECQL, RECQL4, RECQL5, RIF1, RNF2, RPA1, RPA2, RRM1, S100A6, SESN2, SFN, SKP2, SLK, SMARCA4, SMARCA5, SMARCAL1, SMC1A, SMC2, SMC3, SMC4, SMG1, SPART, STAG2, TACC3, TDP1, TERF2, TERF2IP, TFAP2C, TFCP2, TIGAR, TLK1, TMPO, TOP1, TOP2A, TOPBP1, TP53, TP53BP1, TP63, TP73, TPT1, TPX2, TRIB2, TRIM28, TRIM29, TRRAP, TTK, TYMS, UBE2A, UBE2B, UBE2C, UBE2N, UBE2S, UBE2T, UIMC1, USP1, USP10, USP2, USP4, UVRAG, VCP, VIM, VRK1, VRK3, WAPL, WEE1, WRN, WWOX, XPA, XPC, XRCC1, XRCC5, XRCC6, YWHAB, YWHAE, YWHAG, YWHAH, YWHAQ, YWHAZ, YY1, ZC3HC1

Column: mmc3.xlsx-S2-996_DNA_damage_repair
Genes (119): ANAPC1, ATR, AURKA, AURKB, BLM, BORA, BRCA1, BRCA2, BRIP1, BUB1B, CAD, CCNA2, CCNB1, CCNE1, CCNE2, CCNF, CDC20, CDC25A, CDC25C, CDC27, CDC45, CDC6, CDC7, CDCA2, CDK1, CDK2, CDK6, CDT1, CENPA, CENPE, CENPF, CENPI, CEP55, CHEK1, CHEK2, CIP2A, CKAP5, CLSPN, E2F1, ERCC6L, EXO1, FAAP24, FANCA, FANCB, FANCD2, FANCE, FANCI, FANCM, FEN1, FOXM1, GMNN, GTF2H3, H2AX, HJURP, INCENP, KIF11, LIG1, LIG3, MAD2L1, MASTL, MCM2, MCM3, MCM4, MCM7, MIS18A, MKI67, MSH2, MSH6, NCAPD3, NEIL3, NUDT1, ORC1, ORC6, PARP1, PBK, PCNA, PKMYT1, PLK1, POLE, POLE2, POLR1A, PRIM1, PRIM2, PRKDC, PTTG1, RAD51, RAD54B, RAD54L, RCC2, RECQL4, RFC2, RFC3, RFC4, RFC5, RIF1, RPA1, RRM1, SFN, SKP2, SMC1A, SMC2, SMC3, SMC4, TACC3, TDG, TMPO, TOP2A, TOPBP1, TP63, TPX2, TRIM29, TTK, TYMS, UBE2C, UBE2S, UBE2T, UNG, VRK1, YWHAG

Column: mmc3.xlsx-S2-DRHGs
Genes (9): CCT5, CPM, EPAS1, KIFC1, SCGB3A2, SKA1, SLC7A11, THOC3, TLN1

Column: mmc3.xlsx-S2-DAPGs
Genes (9): COL11A1, CXCL17, FGG, KIF14, RHOV, SOX2, TMEM130, TNS4, WIF1

Column: mmc3.xlsx-S2-all_all
Genes (68): ABI2, ACTB, AKIRIN1, ANO7, ARNT, ATG5, C12orf75, C9orf72, CCNC, CCT5, CNOT1, CPM, CYFIP1, CYP11B2, EBLN2, EPAS1, FLNA, FLNB, GBE1, GLUD1, GYS1, HOXA2, KIFC1, LGALS13, LRPPRC, MAGEB17, ME1, MEAF6, MRRF, MSH3, MYH9, MYO6, NCKAP1, NDUFA10, NDUFA11, NDUFA2, NDUFB10, NDUFB11, NDUFB6, NDUFC1, NDUFS1, NDUFS2, NIPBL, NLGN3, NODAL, NUBPL, OXSM, POU4F1, PPIH, PPM1F, PPY, RABL3, RPN1, RTN4IP1, SCGB3A2, SCO2, SKA1, SLC3A2, SLC7A11, STAG3, SYT10, THOC3, TLN1, WASF2, WDR44, ZCCHC14, ZNF132, ZNF484

Column: mmc3.xlsx-S2-differentially_mutated_genes
Genes (780): A1CF, AARS1, ABCA13, ABI3, ABL2, ABLIM3, ABTB3, ACACB, ACAD10, ACAP1, ACRBP, ACSL6, ACTBL2, ACVR1B, ADAM17, ADAM2, ADAM7, ADAMTS13, ADGRA2, ADGRB2, ADGRB3, ADGRV1, ADH1C, AFG2A, AGAP4, AGAP6, AHCYL2, AIFM2, AJAP1, AK9, AKAP9, AKT2, ALX4, AMPD1, ANK3, ANKRD11, ANKZF1, AP4B1, AQP10, AREL1, ARFGEF1, ARG1, ARHGAP22, ARSG, ARSH, ARSK, ARVCF, ASH1L, ATG14, ATG4D, ATG9A, ATN1, ATP10B, ATP12A, ATRIP, AVPR1A, B4GALT4, BAIAP2L1, BAIAP3, BAZ1B, BEND2, BIN1, BLTP3A, BLVRA, BMPR1A, BOD1L1, BPI, BPIFB2, BRF1, BRINP3, BYSL, BZW2, C17orf78, C1QC, C1R, C1orf141, C9orf43, CA4, CABS1, CACHD1, CACNG5, CADPS, CALCOCO1, CALHM2, CAPN10, CAPN13, CAPN6, CASKIN1, CASQ2, CATSPER3, CBY2, CCAR1, CCDC70, CCDC80, CCDC88B, CCDC88C, CCR6, CCR8, CD101, CD163, CD248, CD300LG, CDC14B, CDC45, CDCA2, CDH18, CDH4, CDKL3, CDX2, CEACAM3, CEMIP, CEMIP2, CENPQ, CEP192, CEP350, CEP57, CFAP263, CFAP65, CFTR, CHAT, CHORDC1, CIT, CKAP4, CKM, CLEC12A, CMTR2, CNTLN, COBL, COIL, COL19A1, COL22A1, COL25A1, CORO2B, CPA3, CPB2, CPNE2, CPNE4, CPNE5, CPSF6, CREM, CRHR1, CRMP1, CRYBA4, CRYGD, CSMD3, CSNK1G3, CSRNP1, CSTF2T, CTCFL, CTNNA2, CTNND2, CX3CL1, CXCR1, CYLC1, CYSLTR1, DAGLA, DDX21, DDX4, DHX30, DIO2, DLL4, DMRTC2, DNAH8, DNAI7, DNAJC6, DOCK6, DOK2, DPH2, DPP4, DSC1, DSCAML1, DUSP6, DYRK4, EDARADD, EDIL3, EDRF1, EGFR, EIF2D, EIF3A, EIF3E, EIF3L, EIPR1, ELAPOR2, ELL2, EMC1, EMP3, ENAM, ENPP3, EPG5, EPHA5, EPHB3, EPHB6, EPN1, EPN3, EPS8L1, ERBIN, EREG, ERICH6, ESRP1, ETAA1, EXOC3L2, EXOC4, F11R, FAM184A, FAM193A, FAM3C, FANCI, FARP2, FAT1, FBXO47, FCHO2, FCRL6, FGD4, FGFR2, FGFRL1, FGR, FLNC, FLT4, FOXD4L5, FOXF1, FOXN1, FRAS1, FREM2, FRG1, FRMD3, FRY, GAB1, GABRA2, GABRG2, GAK, GCM1, GCN1, GCSAM, GDAP1L1, GDAP2, GFM1, GFRA1, GGN, GIMAP8, GIPC2, GLDC, GLI1, GLIPR1L2, GNRHR, GPR161, GPR32, GPR37, GRB7, GRHL3, GRHPR, GRIA1, GRIN3A, GUCA1A, GUCY1A1, GUCY1A2, GUCY2F, GXYLT2, H2AC8, HAP1, HAS1, HERC5, HFM1, HIPK3, HLTF, HNRNPF, HOXA5, HOXB8, HOXC11, HR, HRNR, HS6ST1, HTR2C, HTR3B, HTR4, HTT, ICAM1, ICE1, IDH3G, IDO2, IFNB1, IFT140, IFT172, IGSF8, IL36G, IL37, INHBB, INPPL1, IQCE, ISOC1, ITFG1, ITGAX, ITIH1, ITSN1, JPH4, KALRN, KAT6B, KATNA1, KCMF1, KCNA4, KCNG4, KCNH7, KCNK10, KCNK9, KCTD10, KCTD18, KCTD5, KIAA1958, KIF19, KIF5C, KIZ, KLRC3, KNDC1, KNTC1, KRT3, KRT33B, KRT77, KRTAP10-4, LAMA2, LAMP3, LARS1, LAS1L, LBX1, LCE2A, LCE3D, LDB1, LDHB, LGR4, LHFPL4, LIMD1, LMAN1, LPO, LRIT2, LRP1B, LRP2, LRP8, LRRC40, LRRC41, LRRC4C, LRRFIP2, LSM8, LVRN, MACC1, MAGEB10, MAGI2, MANEA, MAP1S, MAP3K19, MAP6, MAP7, MAPK15, MAPK7, MARCHF11, MARK4, MAS1L, MAST2, MAST4, MAVS, MC5R, MDC1, METTL14, MFGE8, MFSD6L, MGLL, MIA2, MKRN3, MKS1, MLLT6, MME, MMP1, MMP20, MPDZ, MPHOSPH8, MRC2, MRPL37, MRPL42, MRPS27, MRS2, MRTFA, MSL2, MTBP, MTMR12, MTO1, MTRR, MUC16, MUC17, MUC2, MUC6, MYB, MYBL2, MYO3A, MYO6, MYO7A, N4BP2, NAV1, NCAM2, NCAPH2, NCOA6, NDST3, NECTIN1, NECTIN4, NEDD4, NEDD9, NELL1, NET1, NEURL4, NF2, NFATC2, NFE2L2, NINL, NIPA2, NLGN1, NLRP11, NLRP7, NLRP9, NOA1, NOD1, NOM1, NPEPL1, NPHS1, NPLOC4, NRXN1, NT5C2, NTM, NXF3, OBSL1, OCA2, OMP, OPN5, OPRPN, OR10G4, OR2A4, OR2AG2, OR4C46, OR4K2, OR5AP2, OR5D16, OR5J2, OR5L2, OR5M1, OR5M8, OR6C1, OR6C74, OR6K6, OR7D4, OR8D4, OTOL1, OTUD7B, OTULIN, PABPC4, PAIP1, PAK3, PANX3, PAPPA2, PAQR9, PASD1, PCDHA1, PCDHA13, PCDHAC1, PCDHB3, PCDHB9, PCDHGA5, PCDHGC3, PCLO, PCNX1, PCSK9, PCYOX1L, PDHA2, PDZD2, PEAR1, PELI1, PFKM, PGAP6, PGBD1, PGLYRP2, PGR, PHACTR4, PHF2, PHF24, PHLDB3, PIGG, PIWIL1, PKD1L1, PKNOX2, PLCG1, PLCH1, PLD1, PLP1, PLVAP, PLXNA4, PLXNB2, PM20D1, PNLIP, POC5, POLB, POMC, POSTN, POTEF, PPARGC1B, PPFIA2, PPIAL4A, PPIP5K1, PRAMEF8, PRB3, PRDM9, PRKG2, PRPF19, PRPF31, PRRC2A, PRTG, PRUNE2, PSD4, PSG3, PSG5, PSMD13, PSMD5, PTGER3, PTGS1, PTPN13, PTPN2, PTPRO, PWP1, PYGB, PYGL, RAD51AP2, RADIL, RAE1, RALBP1, RAPSN, RASA1, RASAL3, RASD2, RASGRP4, RASSF4, RBBP6, RBM11, RBM45, RCN3, RECQL4, REDIC1, RETREG3, RETSAT, RFX6, RGL1, RGL3, RGS13, RHBDD2, RHBDF1, RHBDL3, RHOBTB1, RIC8B, RIMS2, RINL, RIPK4, RNASE11, ROBO1, RP1L1, RRM1, RSPH6A, RTP2, RUFY1, RYR2, RYR3, S1PR3, SACK1C, SAMD15, SATB2, SCAPER, SCNN1B, SDK2, SEC14L5, SEC23A, SEC23IP, SEC24D, SEMA3E, SEMA4A, SEMA4G, SEMA5A, SEMA5B, SEMA6A, SERAC1, SERPINB2, SERPINE3, SETD3, SF3A1, SGCG, SH3PXD2B, SHE, SI, SIGLEC1, SIGLECL1, SIRT2, SKAP1, SKIC2, SLC17A3, SLC19A2, SLC22A13, SLC26A8, SLC2A13, SLC2A7, SLC34A1, SLC39A12, SLC41A3, SLC4A4, SLC52A1, SLC5A8, SLC7A8, SLC8A1, SLF2, SLIT2, SLIT3, SLITRK5, SMAD4, SMAD9, SMARCA4, SMARCC1, SMPD1, SMTNL1, SNCA, SND1, SOFU1, SORBS3, SORCS1, SOX30, SOX9, SPEF2, SPINK5, SPIRE2, SPMAP2, SPNS1, SPOCD1, SPRR1A, SPTA1, SPTBN4, SPTBN5, SREK1, SRRM4, SSTR2, ST18, ST3GAL2, ST6GALNAC3, STEAP4, STEEP1, STK11, STON1, STPG4, STRC, SUGCT, SULT1C2, SYMPK, SYN2, SYNPO2L, SYT16, SYT3, SZT2, TAAR8, TAS2R10, TASOR, TBC1D19, TBCCD1, TBL1Y, TCAF2, TCERG1L, TCF23, TDO2, TECPR2, TEK, TEX44, TFDP3, TGFBR3, TGM1, THBS3, THNSL1, TICAM1, TINAGL1, TLL2, TLN2, TLR1, TLX3, TM6SF1, TMC3, TMED1, TMEM178A, TMEM202, TMEM207, TMEM52B, TMPRSS11B, TMPRSS9, TNFRSF13B, TNPO3, TNRC18, TNS1, TNXB, TOMM70, TP53, TPCN1, TREM2, TRHDE, TRIM17, TRIM22, TRIM29, TRIM36, TRIM6-TRIM34, TRPV4, TSC2, TSHZ3, TSLIG3C, TTC17, TTC38, TTF2, TTI1, TTN, TUBA1C, TUBB4B, TUBGCP5, TUT4, TYR, U2SURP, UBE2A, UBN2, UBQLN3, UBR3, UGGT2, UGT2B4, UGT8, UNC13C, UNC13D, USH2A, USP28, USP8, UTP4, UTRN, VARS1, VEZF1, VIPAS39, VRTN, VSIG1, WASF3, WASHC5, WDFY3, WDPCP, WDR36, WNT9A, WTAP, XCL1, XIAP, XIRP2, XRN2, YARS1, YIPF1, ZBTB16, ZC3H7A, ZDBF2, ZFHX4, ZFYVE26, ZNF148, ZNF227, ZNF233, ZNF267, ZNF304, ZNF333, ZNF33B, ZNF418, ZNF45, ZNF454, ZNF470, ZNF534, ZNF555, ZNF619, ZNF621, ZNF664, ZNF671, ZNF692, ZNF708, ZNF746, ZNF793, ZNF862, ZNF98, ZSCAN30, ZSWIM8, ZUP1

Column: mmc3.xlsx-S2-prognostic_mutated_genes; mmc3.xlsx-S7-p_0_05_1
Genes (440): ABCA12, ACOX3, ACTC1, ACTN1, ADAD1, ADAMTSL1, ADARB2, ADGRB3, AFG2A, AJAP1, ALG10B, ALOX15, AMOTL1, AMTN, AMY2A, ANKLE2, ANKMY1, AP4E1, APCDD1, APOH, ARHGAP24, ARHGAP6, ARMC6, ATG4D, ATP10D, ATP11B, ATP7A, AXIN2, B3GNT3, B3GNT7, B4GALNT3, BCAR1, BMP6, BOLL, BRD8, C10orf120, C1orf141, CAMKK1, CBL, CBLB, CCDC136, CCDC185, CCDC30, CCDC80, CD2, CDADC1, CDC42BPG, CDC5L, CDH17, CDH2, CEP83, CFHR2, CHML, CHRNA1, CHRNA4, CHST5, CKMT2, CMA1, CNBD1, CNOT1, COL26A1, CPNE3, CPNE7, CR1, CRAMP1, CRMP1, CST9, CTNNA1, CUL9, CWH43, CYP4F12, CYP8B1, DBX1, DCBLD1, DCUN1D1, DENND3, DFFB, DGCR8, DMXL1, DNAJB8, DNAJC14, DNAJC2, DNM1L, DNMBP, DNMT3B, DOCK7, DPP3, DPP9, DSG3, DUOX2, DUS3L, E2F8, EED, EEFSEC, EGF, EGR2, EHD2, EHD3, EHMT1, EIF3E, EIF4G1, EMILIN1, ENPP2, ERMN, ESCO1, ESX1, ESYT3, ETS1, EVI5, EXOC4, FAF1, FAM13C, FARP2, FCRL4, FETUB, FNTA, FOXB2, FYB2, GAA, GAD1, GADL1, GAL3ST1, GALNT10, GALNT16, GAS2L3, GDAP2, GFPT2, GIMAP2, GLMP, GMEB2, GMPPA, GNAL, GOLGA3, GOLGA4, GP2, GPATCH4, GPR45, GPR75, GRAP2, GRHL1, GRM3, GRPR, GUSB, GYS2, GZMK, HCLS1, HECTD1, HERC1, HGF, HJURP, HOXB3, HOXD4, HPN, HPS5, HRH2, HS3ST2, HS6ST3, HSD17B4, HSPA12A, HTR1F, HYDIN, ICE2, IFNA16, IFT140, IGFBP3, IGHMBP2, IMPDH1, INCENP, INSC, INSIG2, IPO13, IQCB1, JAK3, JAML, JPH1, KALRN, KCND3, KIF20A, KL, KLF4, KLHL42, KLHL6, KLHL7, KRT15, KRT3, KRT35, KRT72, LAMB3, LAMP3, LARP7, LARS1, LCE1F, LCP2, LGR6, LHX9, LIN7A, LLGL2, LMAN1, LMBR1, LRFN2, LRRC25, MADD, MAGED1, MAMDC4, MANSC1, MAP3K19, MAPDA, MAPK10, MATR3, MCAM, MCM3, MED13L, MEF2C, MEGF8, MEIOC, MEMO1, MIPEP, MLXIPL, MMP16, MMRN1, MMRN2, MORC3, MORF4L2, MPP2, MPPED1, MROH7, MS4A8, MSH3, MSH5, MSH6, MSL3, MTCL1, MTF1, MTIF2, MYLK3, MYLK4, MYO10, MYO6, N4BP1, N4BP2L2, NBEAL2, NCOA5, NCOR2, NEO1, NET1, NKRF, NOL8, NOM1, NOS3, NOTCH2, NPY5R, NUCB1, NUF2, NUP133, NUP210L, OBI1, OGDHL, OOEP, OR10S1, OR1A1, OR2A25, OR2B3, OR2L8, OR2T5, OR2T6, OR4N5, OR51F1, OR51G1, OR51I2, OR56B4, OR5AS1, OR5B3, OR5I1, OR6F1, OR8H1, OR8H2, OSBP2, OTOF, P4HA2, PAN3, PAPOLA, PARVG, PBX3, PCDHA10, PCDHA12, PCDHB5, PDE10A, PDIA3, PDIA4, PDILT, PDZRN4, PGBD1, PHF24, PI15, PIP4K2A, PITPNM2, PJA1, PLA2G7, PLAGL2, PLCB4, PLIN1, PLXNA4, PNMA5, POGZ, POU2F3, PPP1R21, PPP1R36, PRDX6, PRR11, PSG8, PTCHD4, PUM1, RAPGEF3, RASGRF1, RASSF2, RASSF9, RBM10, RBM12, RBM14, RBM28, RBM41, RECK, REG3G, RGS7BP, RTN3, RTTN, RUBCN, RXFP3, RYR2, S1PR1, SAMD15, SAMD3, SAMD9, SATB1, SCAF11, SCML2, SCUBE1, SDHA, SDS, SEC16B, SEC23IP, SEMG1, SERGEF, SERPINC1, SFRP4, SH2D2A, SLA, SLC12A9, SLC20A1, SLC22A11, SLC22A2, SLC22A6, SLC28A1, SLC2A10, SLC30A8, SLC30A9, SLC39A10, SLC8A2, SMC6, SNIP1, SNX7, SOHLH1, SON, SPAG6, SPNS1, SPRR3, SPTLC2, SPZ1, SSH2, SSTR1, ST8SIA1, STAP1, STYXL2, SZT2, TAAR9, TARS1, TAS2R38, TAS2R39, TAS2R40, TBPL2, TCF12, TDRD6, TEX47, TGFBR2, THSD7A, TLDC2, TM7SF3, TMEM196, TMEM214, TMEM63B, TMPO, TRPM3, TRPM4, TSGA10, TSNAXIP1, TTN, U2SURP, UBASH3B, UBE2O, UEVLD, UGT2A3, UMODL1, UQCC1, USP19, USP54, USP9X, VARS1, VENTX, VEPH1, VPS13C, VWF, WASHC2C, WDR64, WFS1, YLPM1, ZBED4, ZBTB11, ZFAT, ZIC3, ZIM3, ZNF142, ZNF160, ZNF180, ZNF208, ZNF233, ZNF236, ZNF319, ZNF324B, ZNF445, ZNF506, ZNF513, ZNF518B, ZNF527, ZNF536, ZNF573, ZNF623, ZNF624, ZNF692, ZP3, ZSCAN1

Column: mmc3.xlsx-S2-DPMGs; mmc3.xlsx-S7-overlap
Genes (34): ADGRB3, AFG2A, AJAP1, ATG4D, C1orf141, CCDC80, CRMP1, EIF3E, EXOC4, FARP2, GDAP2, IFT140, KALRN, KRT3, LAMP3, LARS1, LMAN1, MAP3K19, MYO6, NET1, NOM1, PGBD1, PHF24, PLXNA4, RYR2, SAMD15, SEC23IP, SPNS1, SZT2, TTN, U2SURP, VARS1, ZNF233, ZNF692

Column: mmc3.xlsx-S2-PPI_60_0_7
Genes (69): ALYREF, APBB1IP, ARNT, ARNT2, BCAR1, CCT2, CCT3, CCT4, CCT5, CCT6A, CCT6B, CCT7, CCT8, CCT8L2, CD44, CDC20, CPM, CTTNBP2, DDX39B, EGLN1, EGLN2, EGLN3, ELOB, ELOC, EP300, EPAS1, FLNA, FLNB, FLNC, FN1, GNB1, GNB5, HIF1A, HIF3A, ILK, ITGB1, ITGB3, KIFC1, MOB4, PIP5K1C, PPP2CA, PPP2CB, PPP2R2C, PTK2, PXN, RBM4, RGS7, SCGB3A2, SKA1, SKA2, SKA3, SLC3A2, SLC7A11, SRC, STK24, STRN3, STRN4, TCP1, THOC1, THOC2, THOC3, THOC5, THOC6, THOC7, TLN1, TRAF3IP3, VCL, VHL, ZYX

Column: mmc3.xlsx-S2-prognostic_genes
Genes (420): A2M, A2ML1, ABCA3, ABCC6, ACOX2, ACSL5, ADAM23, ADAMTS8, ADGRD1, ADGRF5, ADH1B, ADH7, AGER, AGR3, AGTR2, AHCYL2, AK4, AKR1B10, AKR1B15, AKR1C1, AKR1C2, ALDH3B1, ALDH3B2, ALOX15B, ALPL, ANLN, APOH, AQP1, AQP3, AQP4, AQP5, ARHGAP11A, ARTN, ASF1B, ASPM, ATOH8, ATP11A, ATP13A4, ATP8A1, AURKB, B3GNT7, BCAM, BIRC5, BMAL2, BMP3, BMP5, BMP7, BNC1, BPIFB1, BUB1, BUB1B, C16orf89, C1orf116, C3, C4BPA, C7, C9orf152, CACNA2D2, CALML3, CALML5, CAPN8, CAPN9, CAPNS2, CCNA2, CCNB1, CCNB2, CD55, CDC20, CDC25A, CDC45, CDC6, CDCA2, CDCA3, CDCA5, CDCA8, CDK1, CDKL2, CDKN3, CDT1, CEACAM6, CENPA, CENPF, CENPM, CENPW, CEP55, CERS3, CFAP221, CFAP90, CGN, CHI3L2, CHIA, CHRDL1, CIMAP3, CIMIP1, CIP2A, CISH, CITED2, CKAP2L, CLCA2, CLDN18, CLEC3B, CLIC3, CLIC5, COL11A1, COL4A3, COL7A1, CPAMD8, CPM, CRTAC1, CRYM, CTSE, CTSH, CTSV, CXCL17, CXCL2, CYB5A, CYP4B1, CYP4F11, CYP4F3, DAPL1, DDAH1, DDIAS, DEPDC1, DES, DLC1, DLGAP5, DLX5, DLX6, DMBT1, DNALI1, DRAM1, DSC3, DSG3, DSP, DTL, E2F7, ECT2, EGLN3, EIF4EBP1, ELN, ERLN, ERP27, ESPL1, ESYT3, EXO1, FAT2, FBP1, FCER1A, FGFBP1, FGG, FLRT3, FMO5, FOLR1, FOXA2, FOXE1, FOXJ1, FOXM1, FSCN1, FST, GABRA3, GAL, GBP6, GCLC, GGTLC1, GINS2, GJB2, GJB3, GJB5, GJB6, GKN2, GNA14, GNG4, GOLT1A, GPD1L, GPR15LG, GPRC5A, GPX2, GTSE1, HAP1, HJURP, HLA-DRB5, HNF1B, HOPX, HOXD13, HPGD, HSD17B6, IGF2BP2, IGF2BP3, IL20RB, IL36RN, IL37, INMT, IRX2, ITGA9, KCNQ1, KIF11, KIF14, KIF18B, KIF23, KIF2C, KIF4A, KIFC1, KIT, KRT13, KRT14, KRT15, KRT16, KRT17, KRT5, KRT6A, KRT6B, KRT6C, KRT7, LIMCH1, LMO3, LPCAT1, LPL, LRRK2, LRRN4, LY6D, LYPD3, MAD2L1, MAGEA3, MAGEA4, MAGEA6, MALL, MAMDC2, MBIP, MCM10, MCM2, MELK, MELTF, MFAP4, MGLL, MGP, MKI67, MLLT11, MLPH, MMP12, MMP24, MMP28, MS4A15, MS4A8, MSLN, MUC1, MUCL3, MYBL2, MYBPHL, NAPSA, NCAPG, NCAPH, NDC80, NDNF, NECTIN1, NEIL3, NEK2, NKX2-1, NPC2, NR0B2, NRGN, NTS, NUF2, NXPH4, OCLN, ORC1, ORM1, OTULINL, PALM3, PARM1, PBK, PCSK2, PDK4, PEBP4, PERP, PFN2, PGC, PHGDH, PI3, PIGR, PIMREG, PITX1, PKMYT1, PKP1, PLA2G12B, PLA2G1B, PLK1, PNCK, PNMA2, POLQ, PPP1R1B, PPP2R2C, PRAME, PRDM16, PRG4, PRR11, PRR15L, PRRT1B, PSAT1, PTHLH, RAB17, RAD51, RAD51AP1, RAD54L, RAET1L, RBPMS, RFC4, RHCG, RHOBTB2, RHOV, RNASE1, RORC, ROS1, RPS6KA2, RRAD, RRM2, S100A2, S100A7, SACK1B, SACK1D, SACK1F, SBSN, SCEL, SCGB1A1, SCGB2A1, SCGB3A1, SCGB3A2, SCN7A, SCNN1B, SCNN1G, SCTR, SDR16C5, SEC14L6, SELENBP1, SERPINA1, SERPINB13, SERPINB3, SERPINB4, SERPINB5, SERPIND1, SFTA2, SFTPA1, SFTPA2, SFTPB, SFTPC, SFTPD, SHE, SKA1, SKA3, SLC16A1, SLC16A4, SLC22A3, SLC22A31, SLC26A9, SLC2A1, SLC34A2, SLC39A8, SLC44A4, SLC46A2, SLC4A4, SLC6A8, SLC7A11, SLC7A5, SLPI, SORBS2, SORCS2, SOX15, SOX2, SOX21, SPAG5, SPC24, SPC25, SPINK1, SPRR1A, SPRR1B, SPRR2A, SPRR2D, SPRR2E, SPRR3, STEAP4, SUSD2, TCIM, TDRD10, TFAP2A, TICRR, TK1, TMC5, TMEM125, TMEM130, TMEM158, TMEM163, TMEM40, TMEM59L, TMPRSS11D, TMPRSS11E, TMPRSS2, TNNC1, TNS4, TOP2A, TP63, TPPP3, TPX2, TRIM29, TRIP13, TROAP, TTK, UBE2C, UBE2S, UBXN10, UCHL1, UHRF1, UPK1B, VEGFD, VEPH1, VSIG2, WASF1, WDR72, WIF1, ZBTB16, ZIC2, ZNF385B

Column: mmc3.xlsx-S2-pathcard_integrin_pathway
Genes (569): ACAN, ACTA1, ACTA2, ACTB, ACTG1, ACTG2, ACTR2, ACTR3, ADCY1, ADCY2, ADCY3, ADCY4, ADCY5, ADCY6, ADCY7, ADCY8, ADCY9, AKT1, AOC3, ARAF, ARHGAP26, ARHGAP5, ARHGEF1, ARHGEF6, ARHGEF7, ASAP1, ATF2, ATF4, BCAR1, BMX, BRAF, BTK, CACNA1A, CACNA1B, CACNA1C, CACNA1D, CACNA1E, CACNA1F, CACNA1G, CACNA1H, CACNA1I, CACNA1S, CACNA2D1, CACNA2D2, CACNA2D3, CACNA2D4, CACNB1, CACNB2, CACNB3, CACNB4, CACNG1, CACNG2, CACNG3, CACNG4, CACNG5, CACNG6, CACNG7, CACNG8, CALD1, CALM1, CALM2, CALM3, CAMK2A, CAMK2B, CAMK2D, CAMK2G, CAPN1, CAPN10, CAPN11, CAPN2, CAPN3, CAPN5, CAPN6, CAPN7, CAPN9, CAPNS1, CASP3, CAV1, CCL1, CCL11, CCL13, CCL14, CCL15, CCL16, CCL17, CCL18, CCL19, CCL2, CCL20, CCL21, CCL22, CCL23, CCL24, CCL25, CCL26, CCL27, CCL28, CCL3, CCL3L1, CCL4, CCL4L1, CCL4L2, CCL5, CCL7, CCL8, CCR1, CCR10, CCR2, CCR3, CCR4, CCR5, CCR6, CCR7, CCR8, CCR9, CD36, CD47, CD99, CDC42, CDH5, CFL1, CFL2, CGA, CLDN1, CLDN10, CLDN11, CLDN12, CLDN14, CLDN15, CLDN16, CLDN17, CLDN18, CLDN19, CLDN2, CLDN20, CLDN23, CLDN3, CLDN4, CLDN5, CLDN6, CLDN7, CLDN8, CLDN9, CLEC18C, COL10A1, COL11A1, COL11A2, COL12A1, COL13A1, COL14A1, COL15A1, COL16A1, COL17A1, COL18A1, COL19A1, COL1A1, COL1A2, COL20A1, COL21A1, COL22A1, COL23A1, COL24A1, COL25A1, COL27A1, COL2A1, COL3A1, COL4A1, COL4A2, COL4A3, COL4A4, COL4A5, COL4A6, COL5A1, COL5A2, COL5A3, COL6A1, COL6A2, COL6A3, COL7A1, COL8A1, COL8A2, COL9A1, COL9A2, COL9A3, CREB1, CREB3, CREB3L4, CREBBP, CRK, CSK, CTNNA1, CTNNA2, CTNNA3, CTNNB1, CTNND1, CX3CL1, CXCL1, CXCL10, CXCL11, CXCL12, CXCL13, CXCL14, CXCL16, CXCL2, CXCL3, CXCL5, CXCL6, CXCL8, CXCL9, CXCR1, CXCR2, CXCR3, CXCR4, CXCR6, CYBA, CYBB, DIAPH1, DNM1, DNM2, DOCK1, ECM1, ECM2, EFEMP1, EFEMP2, EGF, EGFR, ELK1, ELN, EPYC, ESAM, EZR, F11R, F2, F2R, FBN1, FBN2, FBN3, FER, FGR, FN1, FOS, FPR2, FPR3, FRAS1, FREM1, FREM2, FSHB, FYN, GNA11, GNA12, GNA13, GNA14, GNA15, GNAI1, GNAI2, GNAI3, GNAL, GNAO1, GNAS, GNAT1, GNAT2, GNAZ, GNB1, GNB2, GNB3, GNB4, GNB5, GNG10, GNG11, GNG12, GNG13, GNG2, GNG3, GNG4, GNG5, GNG7, GNG8, GNGT1, GNGT2, GNRH1, GNRH2, GNRHR, GRB2, GRB7, GSN, HAPLN1, HAPLN2, HAPLN3, HAPLN4, HCK, HMMR, HRAS, HSPG2, ICAM1, ICAM2, IMPG1, IMPG2, ITGA1, ITGA10, ITGA11, ITGA2, ITGA2B, ITGA3, ITGA4, ITGA5, ITGA6, ITGA7, ITGA8, ITGA9, ITGAD, ITGAE, ITGAL, ITGAM, ITGAV, ITGAX, ITGB1, ITGB2, ITGB3, ITGB4, ITGB5, ITGB6, ITGB7, ITGB8, ITK, ITPR1, ITPR2, ITPR3, JAK1, JAK2, JAK3, JAM2, JAM3, JUN, KDR, KRAS, LAMA1, LAMA2, LAMA3, LAMA4, LAMA5, LAMB1, LAMB2, LAMB3, LAMB4, LAMC1, LAMC2, LAMC3, LEFTY2, LHB, MAP2K1, MAP2K2, MAP2K3, MAP2K4, MAP2K5, MAP2K6, MAP2K7, MAP3K2, MAP3K3, MAP3K4, MAP3K5, MAPK1, MAPK10, MAPK11, MAPK12, MAPK13, MAPK14, MAPK3, MAPK4, MAPK6, MAPK7, MAPK8, MAPK9, MEPE, MMP1, MMP10, MMP11, MMP12, MMP13, MMP19, MMP2, MMP20, MMP21, MMP23B, MMP26, MMP27, MMP28, MMP3, MMP7, MMP8, MMP9, MMRN2, MRAS, MSN, MYC, MYH1, MYH10, MYH11, MYH13, MYH14, MYH15, MYH2, MYH3, MYH4, MYH6, MYH7, MYH7B, MYH8, MYH9, MYL1, MYL11, MYL2, MYL3, MYL4, MYL5, MYL6, MYL7, MYL9, MYLK, MYO10, MYO15A, MYO18B, MYO1A, MYO1B, MYO1C, MYO1D, MYO1E, MYO1F, MYO1G, MYO3A, MYO3B, MYO5A, MYO5C, MYO6, MYO7A, MYO9A, MYO9B, NCAN, NCF1, NCF2, NCF4, NFKB1, NOX1, NOX3, NRAS, OCLN, PAK1, PAK2, PAK3, PAK4, PAK5, PAK6, PDPK1, PECAM1, PF4, PF4V1, PFN1, PFN2, PIK3R1, PIK3R2, PIK3R3, PIK3R4, PIK3R5, PIP4K2A, PIP4K2B, PIP4K2C, PIP5K1A, PIP5K1B, PIP5K1C, PLAU, PLAUR, PLCB1, PLCB2, PLCB3, PLCB4, PLCG1, PLCG2, PLG, PLPP3, PPP1CB, PPP1R12A, PPP1R12B, PRG2, PRG4, PRKACA, PRKACB, PRKACG, PRKAR1A, PRKAR1B, PRKAR2A, PRKAR2B, PRKCA, PRKCB, PRKCD, PRKCE, PRKCG, PRKCH, PRKCI, PRKCQ, PRKCZ, PRKD1, PRKD3, PTEN, PTK2, PTK2B, PXN, RAC1, RAC2, RAC3, RAF1, RAP1A, RAP1B, RAPGEF4, RASSF5, RDX, RHOA, RHOH, ROCK1, ROCK2, RRAS, RRAS2, SDC1, SDC2, SDC3, SDC4, SERPINE1, SMC3, SOS1, SOS2, SPOCK1, SPOCK2, SPOCK3, SPON1, SPON2, SPP1, SRC, SRF, STAT1, STAT2, STAT3, STAT4, STAT5A, STAT5B, STAT6, TEC, TGFB1, TGFB2, TGFB3, TGFBR1, TGFBR2, TGFBR3, THBS1, THY1, TLN1, TLN2, TNC, TNS1, TXK, VAV1, VAV2, VAV3, VCAM1, VCAN, VCL, VEGFA, VTN, WAS, WASF1, XCL1, XCL2

Column: mmc3.xlsx-S2-CAFs
Genes (38): ACTA1, ACTA2, ATL1, CALD1, CAV1, COL11A1, COL1A1, COL3A1, COL6A3, CXCL14, DCN, DPP4, FAP, FBLN1, FER, FN1, HBEGF, IGFBP7, ITGA11, LGALS1, LUM, MFAP5, NPPB, OLFML2B, PDGFRA, PDGFRB, PDPN, S100A4, SFRP4, SHB, SMARCA4, SPP1, THY1, TNC, VCAM1, VCAN, VWF, YY1AP1

Column: mmc3.xlsx-S2-fibroblasts
Genes (220): ACTA1, ACTA2, ADAM17, ADAMTS4, ADGRE5, ALDH1A1, ALDH1A2, ALKAL2, APCDD1, APOC3, APOD, APOE, ASPN, ATL1, AXL, BGN, BMP2, BMP3, C11orf96, C1R, C5AR2, C7, CALD1, CAV1, CCL19, CCL2, CCL21, CCN2, CD14, CD163, CD19, CD24, CD34, CD36, CD3D, CD44, CD47, CD55, CD7, CD81, CDKN1A, CENPF, CFB, CFD, CKAP4, CLEC11A, CLEC2B, COCH, COL11A1, COL11A2, COL14A1, COL18A1, COL1A1, COL1A2, COL25A1, COL28A1, COL2A1, COL3A1, COL4A1, COL5A1, COL6A1, COL6A2, COL6A5, COL9A3, COLEC11, COXFA4L2, CSPG4, CXCL1, CXCL10, CXCL12, CXCL13, CXCL14, CXCL2, DCN, DDR2, DES, DKK3, DLK1, DPP4, EBF2, EBF3, ECM2, ENG, EPCAM, FABP5, FAP, FBLN1, FBLN2, FBN1, FGF2, FN1, GAS6, GDF10, GGT5, GINS2, GJA4, GPX3, GREM1, GSN, HAND1, HMGA2, ICAM1, IFIT3, IGFBP2, IGFBP5, IGFBP7, IL1R1, IL6, INSC, ISLR, ITGAM, ITGB1, KCNT2, KMT2B, KRT14, KRT19, KRT8, LGALS3, LOX, LRP1, LRRC32, LTBP2, LUM, LXN, LYVE1, MARCHF1, MBP, MFAP5, MGP, MGST1, MIF, MKI67, MME, MMP11, MMP2, MT1A, MXRA8, MYC, MYH1, MYH11, MYH7, MYL12B, MYL9, MYLK, MYOC, NECTIN1, NGFR, NOTO, NPY, NR2F1, NRP2, NT5E, OLFM3, OSR1, OSR2, P4HA1, PAX1, PCLAF, PCOLCE, PDGFA, PDGFRA, PDGFRB, PDLIM3, PDPN, PECAM1, PI16, PLA2G2A, PLIN2, PLN, PLPP3, POSTN, PRRX1, PTCH1, PTGDS, PTN, PTPN13, PTPRC, PTTG1, RAMP1, RGS5, RSPO3, S100A4, S100A8, S100A9, SCN7A, SCN9A, SCUBE2, SDC2, SEMA3D, SERPINE1, SERPINH1, SFRP2, SMN1, SNAI1, SPARC, SPARCL1, SPP1, STRA6, TAGLN, TCF21, TDO2, TFPI2, THY1, TIMP1, TNC, TNFAIP6, TNFSF11, TOP2A, TOPORS, TRIL, TRPM5, TWIST2, TYMS, UBE2C, VCAN, VIM, VIT, WNT2B, WNT4, WNT5B
